Gene lists read by software from the paper's tables and supplementary files (Rummagene). Names were converted to human gene symbols, whatever the organism studied; row order is not kept.

Genes (9): C12orf57, C2, C3, C4A, C5, C6, C7, C9, SUPT20H
Column: v1.xml-Table_1-Peak

Paper: PMC4104277
